Paper: PMC10276179
Gene lists read by software from the paper's tables and supplementary files (Rummagene). Names were converted to human gene symbols, whatever the organism studied; row order is not kept.

Column: JEV2-12-12333-s001.docx-1-Gene
Caption: different CCT subunits and β‐Actin (independent control); primers for CCT subunits are in Table **S2**  Supporting Information  Click here for additional data file
Genes (6): ACTB, CCT2, CCT3, CCT5, CCT6A, CCT7
